Paper: PMC8558440 (part 3 of 3)
Source: Rummagene, which extracts columns of genes from supplementary tables. Genes are given as human symbols even where the study used another organism, and not in the table's order.

Column: Table_6.XLSX-A3SS-Unnamed_1; Table_6.XLSX-A3SS-Unnamed_3
Caption: SE between the OE and EV samples. We detected varying numbers of AS events (**Supplementary Table 8**)  Click here for additional data file
Genes (11): GMIP TUBGCP4 JTB PIGQ B4GALNT1 UAP1 NR1H3 DEF8 SLC25A37 ANKRD13A RNF44

Column: Table_6.XLSX-A5SS-GeneID; Table_6.XLSX-A5SS-geneSymbol
Caption: SE between the OE and EV samples. We detected varying numbers of AS events (**Supplementary Table 8**)  Click here for additional data file
Genes (7): SDR39U1 ZNF652 POLM SLC25A37 CLEC16A MED12 EZH2

Column: Table_6.XLSX-RI-GeneID; Table_6.XLSX-RI-geneSymbol
Caption: SE between the OE and EV samples. We detected varying numbers of AS events (**Supplementary Table 8**)  Click here for additional data file
Genes (8): YJU2B ING4 ADARB1 IRF3 SLC25A37 RFC5 PPP4C CARS1

Column: Table_6.XLSX-SE-GeneID; Table_6.XLSX-SE-geneSymbol
Caption: SE between the OE and EV samples. We detected varying numbers of AS events (**Supplementary Table 8**)  Click here for additional data file
Genes (46): BCL6 STRN3 ARHGEF39 TSEN15 CNIH3 MFF GPALPP1 MICALL2 HRAS ZDHHC3 PAM LCORL ASAP2 PREPL SLC50A1 AFTPH GATD1 TPCN2 CCDC77 HSD3B7 ADAT1 SLC29A2 TRPM4 OBSL1 EXO5 THAP5 ELP6 ROBO3 ITSN2 ASXL1 IL17RC MTMR12 MAP3K6 ENKD1 MTMR2 ARL16 GSTM1 ZNF107 STK36 SIK3 FAM222B SNX14 NKTR MYO9A RBM47 SUCO
